Paper: PMC7057824
Gene lists read by software from the paper's tables and supplementary files (Rummagene). Names were converted to human gene symbols, whatever the organism studied; row order is not kept.

Column: mmr-21-04-1685.nxml--Gene
Caption: channels (KCNs), voltage-dependent sodium channels (SCNs), calcium channels and γ-aminobutyric acid (GABA) receptors (32,36,37). **Table II**  Variations in the main genes associated with the physiopathology of epilepsyCholinergic receptor nicotinic α2 subunitCholinergic receptor nicotinic α4 subunitKCNQ2KCNQ3KCNQ5SCN1ASCN2AGene cluster (SCN1A-SCN2A-SCN3A-SCN7A-SCN9A)SCN3AGABAAGABABCACNA1ACACNA1H
Genes (8): CACNA1A, CACNA1H, KCNQ2, KCNQ3, KCNQ5, SCN1A, SCN2A, SCN3A
